Gene lists read by software from the paper's tables and supplementary files (Rummagene). Names were converted to human gene symbols, whatever the organism studied; row order is not kept.

Genes (63): ADTRP, ALDH1L1, ANGPT1, ANO3, ARAP3, BTBD3, CCR7, CD160, CD86, CLU, CTLA4, DENND1A, DMKN, DNASE2, FCRL4, FMNL2, GABRB3, GLP1R, GZMB, GZMH, HACD4, HOMER1, IL18RAP, IL1R1, IL1R2, IL27RA, INHBA, KDM5B, KIAA0930, LILRA2, LINGO1, MSANTD3-TMEFF1, MYO1E, NAALADL2, NCR2, NFE2, NR2F2, NRXN3, NTRK2, OSBPL5, P2RX5, PDGFRL, RBM41, RUNX1T1, S100A8, SCO2, SEMA4A, SEPTIN8, SERPINB6, SLAMF8, SLPI, SMAD3, SPINK5, SPTA1, ST7, SVIL, TET2, TIMP1, TLL1, TMEM217, TREM1, TRIM9, ZSCAN5A
Column: crc-22-0270-s01.docx-1-Gene_symbol
Caption: generated by cloning synthesized human CA9 cDNA and codon-optimized human NHE1 cDNA fragments (GeneCopoeia; **Supplementary Table S1**)  Supplementary Fig. S1. CA9 fails to enhance the cytolytic activity of NK-92 cells in vitro. Supplementary Fig. S2. NHE1 enhances in vitro cytotoxicity of NK-92 cells without affecting proliferation or survival. Supplementary Fig. S3. Representative three-dimensional (3D) reconstruction of confocal microscopic images of antibody-activated NK-92. Supplementary Fig. S4. NHE1 increases the protein expression of c-Myc in NK-92 cells. Supplementary Fig. S5. NHE1 enhances in vitro cytotoxicity of NK-92MI. Supplementary Table S1. Nucleotide sequence of codon-optimized, constitutively active human NHE1 cDNA. Supplementary Table S2. Differentially expressed genes between Na+/H+-exchanger 1 (NHE1)-expressing and empty vector NK-92 cells, ranked by log2(fold change)  Click here for additional data file

Paper: PMC9648415
